Paper: PMC9894649
Gene lists read by software from the paper's tables and supplementary files (Rummagene). Names were converted to human gene symbols, whatever the organism studied; row order is not kept.

Column: NIHMS1854695-supplement-MMC4.xlsx-Sheet1-Table_S3_List_of_genes_used_for_gene_set_enrichment_analysis
Caption: (e.g., Cdh1, Ovol1, and Ovol2) in bulk luminal cells (Figures 1C, S1E, and S1F; **Table S3**)
Genes (200): ABI3BP, ACTA2, ADAM12, ANPEP, APLP1, AREG, BASP1, BDNF, BGN, BMP1, CADM1, CALD1, CALU, CAP2, CAPG, CCN1, CCN2, CD44, CD59, CDH11, CDH2, CDH6, COL11A1, COL12A1, COL16A1, COL1A1, COL1A2, COL3A1, COL4A1, COL4A2, COL5A1, COL5A2, COL5A3, COL6A2, COL6A3, COL7A1, COL8A2, COLGALT1, COMP, COPA, CRLF1, CTHRC1, CXCL1, CXCL12, CXCL6, CXCL8, DAB2, DCN, DKK1, DPYSL3, DST, ECM1, ECM2, EDIL3, EFEMP2, ELN, EMP3, ENO2, FAP, FAS, FBLN1, FBLN2, FBLN5, FBN1, FBN2, FERMT2, FGF2, FLNA, FMOD, FN1, FOXC2, FSTL1, FSTL3, FUCA1, FZD8, GADD45A, GADD45B, GAS1, GEM, GJA1, GLIPR1, GPC1, GPX7, GREM1, HTRA1, ID2, IGFBP2, IGFBP3, IGFBP4, IL15, IL32, IL6, INHBA, ITGA2, ITGA5, ITGAV, ITGB1, ITGB3, ITGB5, JUN, LAMA1, LAMA2, LAMA3, LAMC1, LAMC2, LGALS1, LOX, LOXL1, LOXL2, LRP1, LRRC15, LUM, MAGEE1, MATN2, MATN3, MCM7, MEST, MFAP5, MGP, MMP1, MMP14, MMP2, MMP3, MSX1, MXRA5, MYL9, MYLK, NID2, NNMT, NOTCH2, NT5E, NTM, OXTR, P3H1, PCOLCE, PCOLCE2, PDGFRB, PDLIM4, PFN2, PLAUR, PLOD1, PLOD2, PLOD3, PMEPA1, PMP22, POSTN, PPIB, PRRX1, PRSS2, PTHLH, PTX3, PVR, QSOX1, RGS4, RHOB, SAT1, SCG2, SDC1, SDC4, SERPINE1, SERPINE2, SERPINH1, SFRP1, SFRP4, SGCB, SGCD, SGCG, SLC6A8, SLIT2, SLIT3, SNAI2, SNTB1, SPARC, SPOCK1, SPP1, TAGLN, TFPI2, TGFB1, TGFBI, TGFBR3, TGM2, THBS1, THBS2, THY1, TIMP1, TIMP3, TNC, TNFAIP3, TNFRSF11B, TNFRSF12A, TPM1, TPM2, TPM4, VCAM1, VCAN, VEGFA, VEGFC, VIM, WIPF1, WNT5A

Column: NIHMS1854695-supplement-MMC4.xlsx-Sheet1-Unnamed_1
Caption: (e.g., Cdh1, Ovol1, and Ovol2) in bulk luminal cells (Figures 1C, S1E, and S1F; **Table S3**)
Genes (479): ABI3BP, ABTB3, ACER2, ACTA2, ACTG2, ACVR2A, ADAMTS1, ADAMTS2, ADARB1, ADGRA2, ADGRL1, AEBP1, AGPAT4, AHI1, AKT3, ALDH1L2, AMOTL1, ANGPTL2, ANKRD1, ANTXR1, AOPEP, APOE, AQP9, ARC, ARHGAP20, ARHGAP24, ARHGAP25, ARHGEF25, ARHGEF28, ARK2C, ARMH4, ARSI, ASPHD2, ATP2A2, AXL, BACH1, BAG3, BCAR1, BCL2L11, BCOR, BMAL1, BMP1, BMP7, BNC1, C19orf12, C1QTNF12, C1QTNF4, CACNB4, CADM1, CALD1, CALML3, CALU, CARD10, CAV1, CAVIN2, CBLB, CCDC3, CCDC85B, CCN2, CCND2, CD36, CD70, CDC42EP2, CDH13, CDH3, CDH4, CDKN1A, CHST3, CHST7, CLIP3, CLMP, CLXN, CNN1, CNP, CNRIP1, COL12A1, COL14A1, COL16A1, COL17A1, COL18A1, COL23A1, COL4A1, COL4A2, COL5A1, COL5A2, COL7A1, COL9A2, CPNE8, CPXM1, CRISPLD1, CRLF1, CRYAB, CSDC2, CSPG4, CSRP2, CTNNAL1, CXCL14, CYGB, DCBLD2, DCHS1, DCUN1D3, DIPK2A, DKK3, DLK2, DLL1, DMWD, DOCK10, DPYSL3, DST, DUSP6, DUSP7, DZIP1L, EBF3, ECRG4, EDARADD, EDNRB, EEPD1, EFNB1, EGFR, EGR2, EGR3, EID3, ELK3, ELOVL4, ELP5, ENC1, ENPP2, EOGT, EPAS1, EPDR1, EPHB1, ERF, ETS1, EVA1A, EVC, EXT1, FABP5, FAM184A, FAM216A, FAS, FBLN7, FBXO30, FERMT2, FEZ1, FGFRL1, FGL2, FHL1, FHOD3, FJX1, FLNC, FLRT2, FMOD, FOXP1, FST, FXYD1, FZD8, GEM, GJA1, GJC1, GNAI1, GNB4, GNG11, GOLIM4, GPC3, GPR176, GPR3, GPR87, GPSM1, GSN, GYPC, HACD1, HAS2, HDAC4, HEG1, HGFAC, HRAS, HS3ST3A1, HSPB2, HSPG2, HTRA1, ICAM1, ID4, IGFBP2, IGFBP3, IGFBP4, IGFBP6, IL17B, IL17RD, IL1B, IL24, IL6, IL6ST, INKA1, IRAG1, IRX4, ISM1, ITGA1, ITGA6, ITGA9, ITGB1, ITGB4, ITM2A, JAG1, JAM2, JAM3, KANK4, KCNIP3, KCNMA1, KCNMB1, KLHL21, KLHL29, KLHL42, KRT14, KRT16, KRT5, KRT75, L3HYPDH, LAG3, LAMA1, LAMA3, LAMB1, LAMB3, LAMC1, LARGE2, LBH, LCA5, LCAT, LEP, LGALS1, LGALS7, LGR6, LHFPL6, LIFR, LIMA1, LIMS2, LMOD1, LRCH2, LRP1, LRP4, LRRC8C, LRRN1, LTBP4, LUZP1, MALT1, MAMDC2, MAOB, MAP3K7CL, MATN2, MBNL1, MCAM, MEDAG, MEF2C, MEST, MFNG, MGARP, MIA, MICAL2, MICOS10-NBL1, MME, MMP2, MPDZ, MRGPRF, MSRB3, MSX1, MTCL2, MTSS1, MXRA7, MYC, MYH11, MYL9, MYLK, MYOCD, NDN, NECTIN3, NETO2, NGF, NGFR, NLGN2, NNAT, NNMT, NPTX2, NRCAM, NRG1, NRP1, NRP2, NSG1, NT5E, NTF3, NTRK2, NUDT11, NXN, OSBPL6, OSR1, OXTR, P3H1, P3H2, PALM2AKAP2, PAMR1, PARD6G, PCBP4, PCDH18, PCDH19, PCDH7, PCDHGC3, PCOLCE, PDGFA, PDLIM4, PDLIM7, PDPN, PEG3, PGF, PHLDA3, PHLDB1, PKD1, PKNOX2, PKP1, PLA2G7, PLCH2, PLEKHA4, PLPP1, PLPP3, PLS3, PLXNA2, PODN, POGLUT2, POPDC1, POPDC2, POSTN, POU3F1, PPP1R14A, PPP1R16B, PPP1R18, PPP1R3C, PPP2R2B, PRDM1, PRICKLE1, PRICKLE2, PRNP, PROS1, PRRX1, PRX, PSD2, PTGS2, PTPRE, PTPRT, PXDC1, PXN, QKI, QRICH2, RAB34, RAPGEF1, RARB, RARRES2, RASIP1, RASL12, RBPMS, RCN3, RCSD1, RECK, RELN, RFLNB, RFX2, RHOJ, RND3, RUSC2, SBSPON, SCARF2, SCHIP1, SCML2, SCN4B, SDK2, SEC24D, SEMA3C, SEMA5A, SERPINF1, SERPING1, SERPINH1, SGCB, SGIP1, SH2D5, SH3TC1, SHE, SIAH2, SIMC1, SKI, SLC12A4, SLC1A3, SLC1A5, SLC25A4, SLC27A3, SLC27A6, SLC2A3, SLC38A5, SLC4A3, SLC6A8, SLCO3A1, SLIT2, SLIT3, SMIM13, SMTN, SNAI2, SNCA, SNTB2, SOBP, SORBS1, SORCS1, SOX11, SPHK1, SPRED1, SRGN, SRPX, SSBP2, SSH1, STAC, STAC2, STARD8, STXBP4, SULF1, SVEP1, SYDE1, SYNM, TACC1, TAGLN, TAMALIN, TBX2, TCF4, TCF7L1, TCOF1, TENM3, TES, TGFB1I1, TGFBR3, THBS1, THSD1, THY1, TIE1, TIMP3, TINAGL1, TM7SF3, TMEM121, TMEM178A, TMEM201, TMEM204, TMEM255B, TMEM47, TMEM64, TNS1, TNS4, TOX, TP63, TPM2, TPST1, TRIM29, TRIM9, TRO, TRPC1, TSHZ2, TSHZ3, TSKU, TSPYL2, TTYH2, TUBB6, TWIST2, UCN2, UNC45A, UPP1, VCAN, VGLL3, VIM, VIT, VSIR, VSNL1, WIF1, WIPF1, WTIP, YAF2, ZC3H12B, ZNF219, ZNF423

Column: NIHMS1854695-supplement-MMC4.xlsx-Sheet1-Unnamed_2
Caption: (e.g., Cdh1, Ovol1, and Ovol2) in bulk luminal cells (Figures 1C, S1E, and S1F; **Table S3**)
Genes (62): A2ML1, ADGRF1, ANXA9, CEACAM5, CEACAM6, CEACAM7, CLCA4, CLDN7, DENND2C, DUOX2, ECM1, ELF3, EMP2, F3, FAM3D, FBXW10, GABRP, GPRC5A, HSPB8, IL36A, KRT13, KRT16, KRT17, KRT18, KRT3, KRT4, KRT78, LCN2, LMO7, MAL, MUC1, MUC16, MUC21, MUC4, NCCRP1, NDRG2, PARD6B, PPL, PSCA, PTPN3, RDH10, RHCG, SCEL, SERPINB2, SLC6A14, SPINK5, SPNS2, SPRR1A, SPRR1B, SPRR2A, SPRR3, TACSTD2, TGM3, TM4SF1, TMPRSS11A, TMPRSS11B, TMPRSS11D, TMPRSS11E, TMPRSS2, TMPRSS4, TRIM16, TSPAN6

Column: NIHMS1854695-supplement-MMC4.xlsx-Sheet1-Unnamed_3
Caption: (e.g., Cdh1, Ovol1, and Ovol2) in bulk luminal cells (Figures 1C, S1E, and S1F; **Table S3**)
Genes (57): AGFG2, AMOTL2, ANKRD1, ASAP1, AXL, BICC1, BIRC5, CAVIN2, CCN1, CCN2, CDC20, CDKN2C, CENPF, COL4A3, CRIM1, DAB2, DDAH1, DLC1, DUSP1, DUT, ECT2, EMP2, ETV5, FGF2, FLNA, FSCN1, FSTL1, GADD45B, GAS6, GGH, GLS, HEXB, HMMR, ITGB2, ITGB5, LHFPL6, MARCKS, MDFIC, NDRG1, PDLIM2, PHGDH, PMP22, SCHIP1, SERPINE1, SGK1, SH2D4A, SHCBP1, SLIT2, STMN1, TGFB2, TGM2, THBS1, TK1, TNNT2, TNS1, TOP2A, TSPAN3
